Gene lists read by software from the paper's tables and supplementary files (Rummagene). Names were converted to human gene symbols, whatever the organism studied; row order is not kept.

Genes (6): BAG6 C6orf47 MT-CO1 MT-ND1 MT-ND5 PRB3
Column: 41598_2017_Article_279.nxml--Gene
Caption: G1 and G3 in the concatenated mtDNA sequences, COI, ND1 and ND5, respectively (Table **6**)  Parameters of demographic history of the collated 23 populations and each of four population’s groups independently based on concatenated mtDNA sequencesConc. SequencesG1G2G3G4COIND1ND5

Paper: PMC5428010
